Gene lists read by software from the paper's tables and supplementary files (Rummagene). Names were converted to human gene symbols, whatever the organism studied; row order is not kept.

Genes (12): HSP90AB1, HSPA8, HSPA9, HSPD1, HSPE1, MCM2, MCM7, NOC4L, NOP14, PTGES3, STIP1, TCP1
Column: jcav11p1727.nxml--Node1
Caption: process (BP), a molecular function (MF), and a cellular component (CC). The most valuable **1**  Top 20 pairs of co-expressed genes from the PPI networkCCT2CCT6ACCT7HSP90AB1HSP90AA1NOC4LEMG1NOP14GINS2MCM2MCM7HSPD1HSPA9HSPE1GRPEL1STIP1

Genes (16): CCT2, CCT6A, CCT7, EMG1, GINS2, GRPEL1, HSP90AA1, HSP90AB1, HSPA9, HSPD1, HSPE1, MCM2, MCM7, NOC4L, NOP14, STIP1
Column: jcav11p1727.nxml--Node2

Paper: PMC7052866
